Paper: PMC8879906
Gene lists read by software from the paper's tables and supplementary files (Rummagene). Names were converted to human gene symbols, whatever the organism studied; row order is not kept.

Column: life-12-00151.nxml--Protein
Caption: and RRMS and SPMS cases were compared to each other. Results are reported in **Table 4**  Two-group comparison within MS course classifications for statistically significant and suggestive plasma biomarkersC9LMMLQMMCYP24A1SSTCPPLAT
Genes (5): C9 CP CYP24A1 PLAT SST
